Source: Rummagene, which extracts columns of genes from supplementary tables. Genes are given as human symbols even where the study used another organism, and not in the table's order.

Genes (8): ATM, SF3B1, NOTCH1, TP53, MYD88, XPO1, KLHL6, BIRC3
Column: fonc-11-634383.nxml--Unnamed_0
Caption: of Myd88 and Igll5, has been consistently associated with progressive, high-risk disease or U-CLL (**Table 1**)  Recurrently Mutated Genes in Different Clinical SettingsNOTCH1SF3B1TP53BIRC3MYD88XPO1KLHL6ATM

Paper: PMC8141630
